Paper: PMC11437892
Source: Rummagene, which extracts columns of genes from supplementary tables. Genes are given as human symbols even where the study used another organism, and not in the table's order.

Column: 12935_2024_Article_3507.nxml-Table_1-Target_genes_pathway
Genes (19): AGAP2, ATG12, BCL2, CCND1, CDK6, E2F2, EGFR, EZH2, HMGB3, JAG1, MAPK3, MCL1, MET, MMP3, MMP9, ROBO1, SP1, VEGFC, WEE1

Column: 12935_2024_Article_3507.nxml-Table_2-Target_genes_pathway
Genes (20): CCN1, CXCR5, ERRFI1, FBXW7, FOXP4, LRRC4, MGMT, NCOR1, NLK, PAX6, PTBP3, PTEN, RB1, SFRP1, SPRY1, ST7L, TCEAL7, TFAP2A, VHL, XRCC4
